Paper: PMC9719924
Source: Rummagene, which extracts columns of genes from supplementary tables. Genes are given as human symbols even where the study used another organism, and not in the table's order.

Column: Table_6.xlsx-工作表_1-Supplementary_table_6_Hub_genes_selected_by_three_machine_learning_algorithms
Caption: 11 key genes were screened out by all three algorithms ( Figure 4D ;, **Supplementary Table 6**)  Click here for additional data file
Genes (48): ANGPTL6 B2M BIRC5 CCL7 CCR4 CD1E CGB8 CHGA CSF2 CSPG5 CTSG EPPIN EREG FABP3 FABP4 FCGRT HAMP IFITM1 IFNE IL17D IL20RB IL27 IL2RA INHBE LBP LCNL1 MDK MMP12 MUC4 NR2E3 PLA2G2A PSMD4 PSME1 PTX3 RBP7 RXFP1 SAA1 SAA2 SCGB3A1 SCTR SEMA3G SEMA5B SEMA7A TEK TNFRSF13C TNFRSF17 UCN2 WNT5A

Column: Table_5.xlsx-工作表_1-Supplementary_table_5_Modules_genes_in_yellow_brown_and_blue_modules
Caption: these three modules were then selected to be used in constructing the model ( **Supplementary Table 5**)  Click here for additional data file
Genes (187): ACKR4 ACVR1C ADRB1 AMBN ANGPTL6 APOBEC3C AQP9 B2M BIRC5 BMPR1B C3AR1 CALCA CCL15 CCL7 CCR4 CCR5 CD1C CD1E CD244 CD247 CD3G CD4 CD40 CD48 CD70 CD74 CD86 CGA CIITA CKLF CRH CRHR1 CRLF3 CSF1 CSF1R CSF2RB CSF3R CSK CTSE CTSS CX3CR1 CXCL10 CXCL11 CXCL13 CXCL14 CXCL16 CXCL17 CXCL9 CXCR4 CYBB DEFB129 DEFB132 EPPIN FABP6 FAM3B FCGR3A FGF20 FGF9 FGFR4 FGR FLT3 GCGR HAMP HCK HFE HLA-A HLA-B HLA-C HLA-DMA HLA-DMB HLA-DOA HLA-DPA1 HLA-DPB1 HLA-DQA1 HLA-DQA2 HLA-DQB1 HLA-DRA HLA-DRB1 HLA-DRB5 HLA-E HLA-F HLA-G HMOX1 HTR3B ICAM1 IDO1 IFITM1 IFNAR2 IFNGR2 IKBKE IL10RA IL10RB IL12RB2 IL15 IL16 IL1A IL20 IL22RA1 IL27 IL2RA IL32 INHA INPP5D IRF1 IRF5 IRF9 ITGAL ITGB2 JAK2 KIR3DL2 KLKB1 LCK LCN10 LCP2 LEAP2 LYN LYZ MAP3K14 MDK MMP9 MSR1 NCR3 NFATC2 NFKBIB NFKBIE NR0B1 NR0B2 NR1H3 NR2E3 NRG4 OAS1 OGFR OLR1 PAK6 PF4V1 PIK3CD PIK3CG PIK3R5 PLAUR PLTP PLXNC1 PML PRDX1 PRF1 PSMB8 PSMD4 PSME1 PTAFR PTGER4 PTPRC PYY RBP4 RBP5 REG1A RELB RFX5 S100A1 S100A13 S100A2 S100A5 S100Z S1PR2 SDC3 SECTM1 SEMA7A STAT1 TAP1 TAP2 TAPBP TAPBPL TLR1 TLR7 TLR8 TNF TNFRSF14 TNFRSF1B TNFSF8 TNFSF9 TRIM22 TYMP TYROBP UMODL1 UNC93B1 VAV1 VCAM1 WNT5A ZYX

Column: Table_5.xlsx-工作表_1-Unnamed_1
Caption: these three modules were then selected to be used in constructing the model ( **Supplementary Table 5**)  Click here for additional data file
Genes (188): A2M ACKR1 ACKR3 ACVRL1 ADM AGTR1 ANGPT4 ANGPTL2 ANGPTL4 ANXA6 APLN APLNR APOM ARRB1 AVPR2 BDNF BMP4 BMP5 BMP6 BMP7 BPIFA2 CALCRL CCL14 CCL2 CCL28 CD1D CD79B CD81 CETP CGB8 CHGB CMA1 CRHR2 CSPG5 CSRP1 CTSG CX3CL1 CYSLTR1 DAXX DLL4 EDN1 EDN2 EDNRA EDNRB ELN ENG ESM1 F2R FABP4 FABP7 FAM3D FCGRT FCN2 FGF11 FGF12 FLT1 FLT4 FOS FYN GAL GALR2 GDF11 GDF3 GDF6 GMFG GNLY GPER1 HBEGF HDAC1 HTR3A ICAM2 IFNB1 IFNE IL11 IL17D IL20RA IL20RB IL27RA IL33 IL37 IL3RA IL4R ILK INHBB INHBE INSR JAG1 JAG2 JUN JUND KCNH2 KDR KIR2DL1 KIR2DL3 KIR2DS4 KIR3DL1 LBP LCN2 LCN6 LRSAM1 MAPK3 MUC4 NCK2 NFATC1 NFKBIA NGF NGFR NOD1 NOS2 NR1D1 NR2F1 NR4A1 NR5A2 NRP1 NTF3 NTS OPRD1 PAEP PDGFA PDGFB PDGFD PDGFRB PI3 PLCG1 PLXNA2 PLXNB2 PLXND1 PPARD PRKCG PROCR PTGER3 PTH1R R3HDML RAET1E RAET1G RARA RARG RASGRP3 RBP7 RELA RLN3 ROBO1 ROBO2 RXFP1 RXRG S100A16 S100G S1PR1 SAA1 SAA2 SCGB3A1 SCTR SEMA3E SEMA3F SEMA3G SEMA4C SEMA5B SEMA6B SEMA6C SERPINA3 SFTPD SH3BP2 SHC2 SLC22A17 SLPI SSTR2 SSTR5 STC1 STC2 TACR1 TEK TG TIE1 TINAGL1 TMSB15A TNFRSF4 TNFSF12 TPT1 TUBB3 UBXN1 UCN2 UCN3 VEGFA VEGFC VGF VIM VIP VIPR1

Column: Table_5.xlsx-工作表_1-Unnamed_2
Caption: these three modules were then selected to be used in constructing the model ( **Supplementary Table 5**)  Click here for additional data file
Genes (39): CCL11 CCL13 CCL21 CCL25 CCL26 CD19 CD79A CHGA CLEC4M COLEC12 CSF2 EDN3 ELANE EREG FABP3 FGF7 GREM1 IGF1 IGL IL6 LCN1 LCNL1 MMP12 OBP2A OXTR PCSK1 PDGFRA PI15 PLA2G2A PLXNA4 PNOC PTGDS PTGER1 PTX3 SHC3 TNFRSF13B TNFRSF13C TNFRSF17 TNFRSF18
